Paper: PMC2777426
Gene lists read by software from the paper's tables and supplementary files (Rummagene). Names were converted to human gene symbols, whatever the organism studied; row order is not kept.

Column: gkp715.nxml--Unnamed_0
Genes (12): ADRB2 CCL1 CD274 DNAJC27 GPR137B NABP1 NPAT RAB12 SGK1 YES1 ZNF22 ZNFX1

Column: gkp715_nar-01019-met-g-2009-File009.xls-L428-Unnamed_5
Caption: [Supplementary Data]
Genes (1682): ABCB6 ABCC5 ABCC6 ABCD3 ABCG4 ABCG5 ABHD10 ABHD12 ABHD13 ABHD17C ABRACL ABRAXAS2 ABT1 ABTB3 ACADSB ACKR3 ACOT2 ACSL3 ACTL6A ACTN2 ACTR6 ACVR1C ACYP1 ADAMTS9 ADARB1 ADAT2 ADCK1 ADM ADPRM ADRB2 ADSS2 AEBP2 AFTPH AGFG2 AIM2 AK9 AKAP11 AKAP8L AKIRIN1 AKT1S1 ALG10 ALG10B ALG11 ALG13 ALG2 ALG6 AMDHD1 AMOTL2 ANAPC10 ANKEF1 ANKRA2 ANKRD11 ANKRD13B ANKRD13C ANKRD22 ANKRD44 ANKRD46 ANKRD49 ANKRD7 ANO3 ANP32A ANP32D ANP32E AP3S1 AP4S1 APBB3 APOL1 APOL3 AQP11 ARB2A ARHGAP12 ARHGAP18 ARHGAP42 ARHGEF26 ARID3A ARID4B ARID5B ARL1 ARL13B ARL15 ARL2 ARL3 ARL5A ARL5B ARL6IP1 ARMC8 ARPC1A ARPC3 ARPC5 ARPP19 ARRDC3 ASAH2 ASAP2 ASB3 ASCC3 ASF1A ASH1L ASPH ASTE1 ASZ1 ATAD1 ATF2 ATG16L1 ATG4C ATG5 ATG9A ATL2 ATP23 ATP6AP2 ATP6V1G1 ATRN ATXN3 ATXN7L1 AUH AXIN2 AZIN1 B2M B3GAT2 B3GNT2 B3GNT5 B4GALT2 B4GALT4 BACH1 BAMBI BATF2 BBS10 BBS5 BCAS4 BCDIN3D BCL11A BCL2A1 BCL2L11 BCOR BDNF BET1 BEX5 BIRC3 BLOC1S2 BLTP1 BMAL1 BMAL2 BMI1 BNC2 BNIP2 BOD1 BOD1L1 BOD1L2 BORA BPGM BRMS1L BRPF3 BRSK2 BRWD1 BSDC1 BTBD7 BTBD8 BTG2 BTG3 BTN2A2 BTN3A3 BTRC BUB3 BZW1 C10orf88 C11orf65 C12orf60 C18orf54 C1D C1GALT1C1 C1QTNF6 C2CD2 C2orf42 C3orf38 C4BPA C5orf15 C5orf24 C6orf136 C6orf58 C8orf76 C9orf40 CA11 CA2 CALM2 CAMKMT CAMSAP2 CAMTA1 CAND1 CAPRIN2 CAPZA2 CARNMT1 CASD1 CASP3 CASP8 CBX1 CBX3 CBY1 CCDC121 CCDC126 CCDC178 CCDC47 CCDC85A CCDC87 CCDC90B CCL1 CCL3 CCL3L3 CCNA2 CCNB3 CCND1 CCNE1 CCNE2 CCNG2 CCNH CCNJ CCNT2 CCNYL1 CCPG1 CCR7 CCSAP CD14 CD164 CD200R1 CD274 CD2AP CD302 CD58 CD80 CD83 CDADC1 CDC23 CDC25A CDC25C CDC37L1 CDC50A CDC7 CDCA4 CDK16 CDK19 CDK7 CDKL3 CDKN1A CDKN1B CEBPB CEMIP2 CENPB CENPK CENPQ CENPW CEP20 CEP350 CEP70 CEP85L CEP97 CETN3 CFAP97 CFL2 CHAC1 CHD9 CHEK2 CHIC1 CHMP2B CHRM2 CHRNB3 CIAO2A CIMAP1D CIP2A CITED2 CKS2 CLDN12 CLDN14 CLDN23 CLDN9 CLDND1 CLEC2B CLEC2D CLK4 CLOCK CLP1 CMTM4 CMTM6 CMTM8 CNEP1R1 CNIH1 CNIH4 CNOT4 CNOT6 CNOT6L CNST CNTLN COA1 COA7 COL1A1 COMMD10 COMMD6 COMMD8 COP1 COQ10B COQ7 CORO2B COX11 COX16 COX17 COX18 COX20 COX7A2L CPEB1 CPEB3 CPEB4 CPNE8 CREM CRIPT CRIPTO CRY2 CRYZL1 CSE1L CSF2 CSNK1G3 CSRP2 CSTB CSTF3 CTDSPL2 CTH CUL5 CXCR4 CYB5A CYP2C19 CYP2R1 CYRIA DARS1 DBI DCBLD1 DCBLD2 DCK DCPH1 DCTN4 DCTN6 DCUN1D3 DCUN1D4 DDHD1 DENND10 DENND4C DEPDC1B DHRS7B DICER1 DIMT1 DISP1 DLX1 DMTF1 DMXL1 DNAJB14 DNAJB4 DNAJB6 DNAJB9 DNAJC19 DNAJC27 DNAL1 DNMT3B DOCK4 DOK3 DOLK DPH3 DPM1 DPP8 DPY19L1 DPY19L4 DRAM1 DRC8 DST DSTYK DTL DTWD2 DUS4L DUSP1 DUSP10 DUSP19 DUSP2 DUSP5 DUSP6 DUSP8 DYNC1LI2 DYNLRB2 DYNLT1 DYNLT3 DYRK3 E2F3 E2F5 E2F6 E2F7 E2F8 EAF2 ECHDC1 EEF1E1 EFCAB11 EFNA3 EGR1 EGR2 EHBP1 EID2B EIF1AX EIF1B EIF2AK3 EIF3E EIF4E EIF5 EIF5A2 ELF2 ELL2 ELMO2 ELMOD2 ELOA ELOC ELOVL4 ELOVL7 EMC2 EMC7 EMSY ENPP4 ENTPD2 ENTPD7 ENY2 EOMES EPB41L4B EPC1 EPC2 ERH ERI2 ERLIN1 ERLIN2 ERMARD ERO1B ESRP2 EXOSC6 EYA1 EZH1 FAABTP FAAH2 FABP5 FAIM FAM133B FAM135A FAM13A FAM162A FAM174A FAM20A FAM222B FAM43A FAM76B FAM8A1 FAM9C FANCL FANK1 FAS FASTKD2 FASTKD3 FBXL5 FBXO10 FBXO28 FBXO3 FBXO30 FBXO31 FBXO33 FBXO5 FBXO8 FBXW7 FCGR2B FCHO2 FEM1B FEM1C FGF20 FGF7 FGF9 FGFBP3 FGFR1OP2 FHIP2A FICD FIGNL1 FJX1 FKBP11 FKBP1A FKBP2 FKBP7 FKBPL FMC1 FMO4 FNDC3A FNDC3B FOSL1 FOXN2 FOXP1 FPGT FRMD6 FRS2 FSD1L FST FUBP3 FXYD6 FYRD1 FZD3 FZD5 FZD8 GABARAPL1 GABARAPL2 GALNT4 GALNT7 GAR1 GAS2L3 GATM GBP3 GCA GCFC2 GCK GCLC GCNT1 GCNT2 GCSH GEMIN6 GFI1 GFPT2 GGCT GGCX GIGYF1 GIN1 GINS1 GIT2 GK GLCCI1 GLCE GLP2R GLRX GMFB GNG11 GNGT1 GNPDA2 GNPNAT1 GOLGA1 GOLGA4 GOLGA7 GOLPH3 GOLPH3L GOLT1B GPAT3 GPATCH2 GPNMB GPR137B GPR155 GPR171 GPR180 GPR183 GPRC5C GRAMD1B GRAMD1C GRAMD2B GRK4 GSKIP GTF2A1 GTF2A2 GTF2B GTF2F2 GTF2H5 GTF3C3 GTF3C4 GTPBP2 GXYLT1 H1-8 H3-3A H3-3B H3C8 H4C1 HAS3 HAT1 HBP1 HBS1L HCN3 HDAC2 HEATR3 HECTD2 HEPH HERPUD1 HES1 HHEX HIBCH HIC1 HIC2 HIGD1A HINT1 HIVEP2 HMGB1 HMGB2 HMGCR HMGCS1 HNRNPA1 HNRNPA3 HNRNPH2 HNRNPH3 HORMAD2 HOXA1 HOXA10 HOXA6 HOXA9 HOXB7 HOXB8 HOXC8 HPF1 HPRT1 HPSE HS2ST1 HS3ST1 HSBP1 HSD17B11 HSD17B12 HSDL1 HSF2 HSPA13 HSPA14 HSPA1A HSPE1 ID2 IDH1 IER3 IER3IP1 IFI44 IFIT1 IFIT5 IFNGR1 IFNGR2 IFT25 IFT70A IGDCC3 IGDCC4 IGF2 IGF2BP3 IKZF2 IKZF5 IL11 IL12A IL13 IL15 IL1RAP IL23A IL31 IL5 IL7 IMMP2L IMPA1 ING3 INIP INPP5F INTS6L IPMK IPPK IQSEC2 IRAK1BP1 IREB2 IRF9 ISCU ISOC1 ITGA2 ITGA6 ITGAV ITGB1 ITGB3BP ITM2B ITPKB IVNS1ABP JAG1 JARID2 JKAMP JMJD1C JRKL KAT2B KATNAL1 KBTBD2 KBTBD6 KBTBD7 KBTBD8 KCNH7 KCNJ2 KCNK9 KCNN2 KCNRG KCTD12 KCTD4 KCTD6 KCTD9 KDM5B KDM6A KDM6B KGD4 KHDRBS1 KIAA1191 KIAA1217 KIAA1586 KIF6 KIFBP KIN KLC2 KLF10 KLF11 KLF5 KLHL1 KLHL15 KLHL2 KLHL24 KLHL42 KLHL8 KLHL9 KMO KMT5C KPNA5 KRABD5 KRAS KRIT1 KRT32 KRT85 KTI12 LAMC1 LAMP2 LAMTOR3 LAMTOR5 LAPTM4A LARP1B LARS1 LATS1 LBR LCA5 LCOR LDLRAD4 LEFTY1 LEMD3 LEPROT LEPROTL1 LGR4 LHFPL3 LHFPL6 LHX1 LIN7B LIN9 LIPT1 LLGL2 LLPH LMBR1L LMBRD1 LMNB1 LNPEP LOC389831 LONRF1 LRIG3 LRP8 LRRC1 LRRC32 LRRC58 LRRC8B LSM1 LSM11 LSM14A LSM3 LSM5 LSM6 LSM8 LTO1 LURAP1L LY75 LY96 LYPD6 LYPLA1 LYPLAL1 LYRM7 LYSMD4 MACF1 MACIR MAD2L1 MAGEH1 MAGI2 MAGOH MAL2 MANBAL MANEA MAP4K3 MAP7 MAPK6 MAPK8 MAT2A MATCAP2 MBD2 MBD5 MBD6 MBNL2 MCEE MCFD2 MCL1 MDFIC MEAK7 MECOM MED11 MED14 MED17 MED18 MED19 MED21 MED28 MED31 MED4 MED7 MEIG1 MEIS2 MESD MEST METAP2 METTL21A METTL25 MEX3B MEX3C MFAP3 MFN1 MFSD1 MFSD2A MGARP MGAT4A MGST2 MGST3 MICA MICB MIER2 MIGA1 MINDY2 MINK1 MIS18A MISO1 MITD1 MIX23 MKNK2 MLLT10 MMAA MMACHC MMADHC MMD MND1 MNT MOB1A MOB4 MORC3 MORF4L1 MORF4L2 MOSPD1 MPHOSPH6 MRPL13 MRPL17 MRPL19 MRPL20 MRPL32 MRPL33 MRPL35 MRPL39 MRPL42 MRPL47 MRPL50 MRPS10 MRPS18C MRPS22 MRPS33 MSANTD4 MSL2 MSMO1 MT-ND2 MT-ND3 MT-ND6 MTAP MTARC2 MTBP MTCH2 MTERF1 MTF1 MTF2 MTHFD2 MTIF3 MTMR9 MTPN MTRES1 MUCL3 MXD1 MYBL1 MYC MYCBP MYLIP MYT1 NAA38 NAB1 NABP1 NACA NACA2 NAE1 NAGK NAMPT NAPEPLD NARS1 NAT1 NCEH1 NCKAP1 NCOA3 NDFIP2 NDUFA5 NDUFAF2 NDUFAF4 NDUFB1 NDUFB3 NDUFB6 NDUFC1 NDUFV2 NDUFV3 NECAP1 NETO2 NFAT5 NFE2L2 NFIB NFIC NFKBIZ NFYB NHLRC2 NKRF NLRX1 NMD3 NOC2L NOL4L NOTCH2 NPAT NPEPPS NPHS1 NPM1 NR1H2 NR2C1 NR3C1 NR4A1 NR4A2 NR4A3 NR6A1 NRBP1 NREP NSF NT5C3A NT5DC1 NUDCD1 NUDCD2 NUDT15 NUDT16 NUFIP1 NUFIP2 NUP153 NUP188 NUP58 NUP62CL NXT2 OARD1 OBI1 OCIAD1 ONECUT1 OR8H1 ORMDL1 ORMDL2 OSBPL8 OSGIN2 OSR2 OSTC OTUD1 OTUD4 OTX1 OXR1 P2RY14 PABIR3 PACRGL PAFAH2 PAG1 PAIP2B PANK3 PAQR3 PARD6B PARS2 PATZ1 PAWR PBLD PBX3 PBXIP1 PCGF3 PCGF6 PCLAF PCMTD1 PCNA PCNP PCYOX1L PDCD10 PDCD5 PDCL PDE4B PDE7A PDIK1L PDS5B PDZK1IP1 PEG10 PELI1 PERM1 PERP PEX11B PEX12 PEX13 PFDN2 PFDN4 PFDN6 PFKFB2 PGGT1B PGM2L1 PGM3 PHAF1 PHF20L1 PHF5A PHLDA1 PHOSPHO2 PHTF2 PIGA PIGC PIGF PIGK PIM1 PIN4 PIP4P1 PIP4P2 PITPNC1 PKN2 PKNOX1 PLAA PLAG1 PLAGL1 PLD2 PLEKHA1 PLEKHA3 PLEKHA4 PLEKHA5 PLEKHF2 PLEKHM1 PLK3 PMP22 POLI POLK POLR2K PON2 POU1F1 PPARA PPARD PPAT PPCS PPFIA3 PPIC PPIL1 PPIL3 PPIL6 PPP1R14C PPP1R1C PPP1R2 PPP1R3D PPP1R8 PPP3R1 PPP6C PRAME PRELID3B PRKAB2 PRKAG2 PRKAR2B PRMT6 PROS1 PSKH1 PSMA1 PSMA3 PSMD7 PTGER4 PTGR2 PTMA PTP4A1 PTPN3 PTS PURG PXYLP1 PYM1 QKI RAB10 RAB11A RAB11FIP2 RAB12 RAB13 RAB14 RAB18 RAB1A RAB22A RAB33B RAB3IP RAB9B RABGGTB RAD51C RAD9A RAG1 RAMAC RAN RAP1B RAP2B RARG RARS1 RARS2 RASA2 RASSF8 RB1 RBBP6 RBM11 RBM12B RBM18 RBM7 RBMS1 RBMS3 RC3H2 RCHY1 RCN1 RCN2 RCOR3 RDH11 RDH14 RDX RECK REEP3 RELCH RELL1 REV1 REXO1 RFK RGL1 RGMB RGPD5 RGS1 RGS13 RGS16 RGS2 RGS3 RGS5 RHEB RHEBL1 RHOBTB3 RIC1 RICTOR RIDA RIOX1 RLF RLIG1 RLN1 RLN2 RNF103 RNF11 RNF111 RNF138 RNF139 RNF144B RNF149 RNF19A RNF2 RNF34 RNF38 RNF43 ROCK2 RORA RORC RP2 RP9 RPIA RPL22 RPL22L1 RPL23 RPL24 RPL26L1 RPL31 RPL36A RPL36AL RPL3L RPL5 RPS13 RPS24 RPS25 RPS27L RPS6KC1 RPUSD3 RRM2B RRP15 RSL24D1 RSPH1 RSRC1 RSRP1 RTKN2 RTL8A RTRAF RUFY2 RUNX1 RUSC2 RWDD3 RWDD4 RYBP S100A11 SACK1D SAMD13 SAMD4A SAR1B SBDS SCAMP1 SCD5 SCML2 SCRN3 SDCBP SDCCAG8 SDHAF3 SDHD SEC11A SEC11C SEC14L1 SEC22A SEC23A SEC24A SEC61G SEH1L SELENOI SELENOK SEMA4C SEMA7A SENP7 SEPHS1 SEPSECS SERF1B SERINC1 SERTAD3 SETD5 SF1 SF3B1 SF3B6 SGK1 SGK3 SGPP1 SH2D1A SH3BGRL SH3GL1 SH3PXD2A SHC4 SHOC2 SIAE SIAH1 SIKE1 SINHCAF SIRT1 SIRT4 SIX4 SKA2 SKI SKP2 SLC10A7 SLC16A6 SLC16A9 SLC17A5 SLC19A2 SLC25A16 SLC25A21 SLC25A28 SLC25A40 SLC2A14 SLC2A3 SLC30A1 SLC35A1 SLC35A3 SLC35D1 SLC35F5 SLC35G1 SLC37A3 SLC38A2 SLC38A6 SLC49A4 SLC4A4 SLC4A7 SLC60A1 SLC66A3 SLC6A19 SLC7A6 SLC9A6 SLIRP SMAD1 SMCHD1 SMG8 SMIM14 SMIM8 SMN1 SMNDC1 SMOC1 SMURF1 SMURF2 SNAI1 SNRK SNRNP35 SNRPB2 SNRPD1 SNRPD3 SNRPE SNRPF SNRPG SNU13 SNX16 SNX21 SNX4 SNX6 SOAT1 SOCS1 SOCS3 SOCS4 SOCS5 SOCS6 SOX9 SP100 SP3 SP8 SPATA2 SPATA7 SPC25 SPCS2 SPIN1 SPINK13 SPRED1 SPRY1 SPRYD4 SPTBN4 SPTLC1 SPTSSA SREK1IP1 SRFBP1 SRP14 SRP19 SRP9 SRSF3 SRSF6 SRSF8 SS18L2 SSBP1 ST8SIA1 ST8SIA4 STAM2 STARD6 STEAP1 STK17B STK38L STMN1 STRIP2 STRN3 STX12 STX3 STX7 STXBP3 STYX SUB1 SUCO SUGT1 SUSD6 SWAP70 SWSAP1 SYNJ1 SYNJ2BP SYPL1 SYT15 TAB2 TACR1 TAF12 TAF13 TAF15 TAF1A TAF9 TAF9B TAGAP TAMALIN TANC1 TARBP2 TATDN1 TBC1D20 TBCA TBCC TBCEL TBP TBPL1 TCEAL3 TCEAL4 TCEAL5 TCEAL6 TCEAL8 TENT2 TENT4A TET2 TEX30 TFPI2 TGDS TGFBR2 TGIF1 THAP2 THAP6 THOC7 TIFA TIGAR TIGIT TIMM21 TIMM8B TIRAP TLCD1 TLNRD1 TLR1 TLR3 TM2D3 TM9SF3 TMCC1 TMED5 TMED7 TMEM100 TMEM101 TMEM106B TMEM117 TMEM128 TMEM14A TMEM14B TMEM14C TMEM161B TMEM167A TMEM177 TMEM181 TMEM182 TMEM200A TMEM267 TMEM33 TMEM38B TMEM39A TMEM41B TMEM64 TMEM65 TMEM68 TMEM70 TMEM74 TMEM87A TMOD2 TMSB4X TMTC2 TMTC3 TMX1 TMX3 TNF TNFAIP6 TNFAIP8 TNFRSF12A TNFRSF21 TNFSF10 TNFSF9 TNKS2 TNRC6A TNRC6C TP53INP1 TP53TG3 TPD52 TPM1 TRAF3IP3 TRAPPC1 TRAPPC14 TRAPPC6B TRDMT1 TRIAP1 TRIB1 TRIM2 TRIM23 TRIM36 TRIM59 TRIP11 TRMO TRMT10A TRMT1L TRPC1 TRUB1 TSC22D2 TSLIG1 TSPAN12 TTC32 TTC33 TTC8 TTC9 TTLL11 TTLL4 TUBD1 TUSC2 TVP23B TWF1 TWSG1 TXN TXNDC16 TXNDC17 TXNIP TYW3 U2SURP UBA6 UBD UBE2B UBE2C UBE2N UBE2T UBE2W UBE4A UFL1 UFM1 UGCG UGP2 UGT8 UHMK1 UNKL UQCRB UQCRH USP12 USP15 USP27X USP3 USP31 USP37 USP45 USP48 USP53 USP6NL UTRN VAMP3 VASH2 VBP1 VCF2 VCPKMT VKORC1 VNN2 VPS37A VPS37C VPS4B VPS50 VTA1 WAC WASHC3 WASL WDR19 WDR20 WDR36 WDR44 WDR5B WDR89 WEE1 WHR1 WIZ XIAP XKR8 XRN1 YAE1 YAF2 YES1 YIPF6 YOD1 YPEL2 YPEL5 YRDC ZBED8L ZBTB1 ZBTB18 ZBTB26 ZBTB34 ZBTB38 ZBTB39 ZBTB4 ZBTB41 ZBTB46 ZBTB5 ZBTB6 ZBTB8A ZC3H10 ZC3H12C ZC3H6 ZC3HAV1L ZCCHC10 ZCCHC14 ZCCHC2 ZCCHC3 ZCCHC8 ZCCHC9 ZDBF2 ZDHHC17 ZDHHC23 ZEB2 ZFAND5 ZFP1 ZFP36 ZFP36L1 ZFP82 ZFX ZFY ZFYVE16 ZFYVE21 ZFYVE26 ZFYVE9 ZHX1 ZIC5 ZKSCAN4 ZMPSTE24 ZMYM1 ZMYM5 ZMYM6 ZMYND8 ZNF10 ZNF100 ZNF107 ZNF12 ZNF124 ZNF138 ZNF14 ZNF143 ZNF18 ZNF180 ZNF215 ZNF217 ZNF22 ZNF223 ZNF236 ZNF253 ZNF254 ZNF273 ZNF275 ZNF280A ZNF280B ZNF280C ZNF280D ZNF281 ZNF283 ZNF292 ZNF326 ZNF346 ZNF367 ZNF41 ZNF426 ZNF430 ZNF432 ZNF449 ZNF480 ZNF484 ZNF486 ZNF493 ZNF518A ZNF546 ZNF567 ZNF576 ZNF587 ZNF606 ZNF613 ZNF624 ZNF626 ZNF649 ZNF658 ZNF664 ZNF670 ZNF678 ZNF680 ZNF691 ZNF700 ZNF706 ZNF708 ZNF709 ZNF718 ZNF738 ZNF770 ZNF776 ZNF780A ZNF791 ZNF92 ZNF99 ZNFX1 ZNG1B ZNHIT3 ZNRF2 ZPBP2 ZRANB2 ZSCAN12 ZSCAN4 ZSCAN9 ZSWIM3 ZSWIM5 ZSWIM6

Column: gkp715_nar-01019-met-g-2009-File009.xls-L1236-Unnamed_5
Caption: [Supplementary Data]
Genes (1932): ABCB6 ABCC5 ABCG4 ABHD12 ABHD13 ABHD17C ABRACL ACADSB ACAP3 ACBD5 ACKR3 ACTA1 ACTB ACVR1 ACVR1C ADA ADAM21 ADAMTS16 ADAMTS9 ADAT2 ADCY9 ADGRG5 ADM ADRB2 ADSS2 AFF4 AFTPH AGBL2 AGFG1 AGFG2 AGO4 AHNAK AHRR AICDA AIFM2 AK9 AKAP10 AKAP11 AKAP13 AKT1S1 AKT3 ALDH9A1 ALG1 ALG13 ALG2 ALG3 ALPP ALYREF AMER1 AMMECR1 AMMECR1L AMOTL2 AMPD3 AMZ1 ANK3 ANKFY1 ANKRA2 ANKRD11 ANKRD12 ANKRD13B ANKRD13C ANKRD46 ANKRD49 ANLN ANP32E ANXA2 AP1G1 AP1S3 AP4B1 AP4S1 APBB3 APPBP2 APPL2 AQP11 ARAP2 ARF4 ARFIP1 ARHGAP12 ARHGAP18 ARID1A ARID2 ARID3A ARID3B ARID4B ARID5B ARIH1 ARL1 ARL15 ARL17B ARL2 ARL3 ARL4A ARL4C ARL5B ARL8A ARMC8 ARMH3 ARPC1A ARPC5 ARPP19 ARRDC2 ARRDC3 ARVCF ASAP2 ASH1L ASPH ASTE1 ASZ1 ATAD1 ATAD2B ATF2 ATF7IP2 ATG14 ATG16L1 ATG5 ATG9A ATL2 ATOSB ATP1B1 ATP2B1 ATP6V0E1 ATP6V1C1 ATP6V1G1 ATRN ATXN1 ATXN3 ATXN7 ATXN7L1 AUH AUNIP AXIN2 B3GAT2 B4GALNT3 B4GALT1 B4GALT2 B4GALT5 B4GALT6 BACH1 BAG3 BAK1 BAMBI BATF2 BAX BAZ2A BBC3 BBS10 BBS9 BCL10 BCL11A BCL2L11 BCL2L12 BCL2L2 BCL3 BCL6 BCL9 BCLAF3 BCOR BEST3 BHLHE41 BICD2 BIN2 BIRC3 BLMH BLTP1 BLZF1 BMAL1 BMAL2 BMF BMPR2 BNIP2 BOD1 BOD1L1 BOD1L2 BOLA1 BRMS1L BROX BRPF3 BRWD1 BRWD3 BSDC1 BSN BTBD7 BTBD8 BTG2 BTG3 BTN2A2 BTN3A1 BTN3A2 BTN3A3 BTNL9 BUB3 C18orf54 C1QTNF6 C1orf52 C2CD2 C2orf15 C2orf42 C3orf18 C5orf15 C5orf24 C6orf120 C6orf136 C8orf76 C9orf40 CA13 CALCOCO2 CALM2 CAMSAP2 CAMTA1 CAMTA2 CAPN15 CAPRIN2 CAPS2 CARD10 CARNMT1 CASK CASP3 CASP7 CASP8 CBLN1 CBX1 CBX5 CBX7 CBY1 CC2D1A CCDC12 CCDC126 CCDC178 CCDC186 CCDC43 CCDC87 CCDC88A CCDC88C CCL1 CCL2 CCL4 CCNA2 CCNB1 CCNB3 CCND1 CCNE1 CCNE2 CCNF CCNG2 CCNJ CCNQ CCNT2 CCNYL1 CCR6 CCR7 CCSAP CCSER2 CD109 CD200R1 CD274 CD2AP CD33 CD58 CD59 CD70 CD80 CDADC1 CDC14A CDC23 CDC25A CDC25C CDC37L1 CDC40 CDC42EP4 CDC7 CDCA4 CDCA7 CDK14 CDK16 CDKL5 CDKN1A CDKN1B CDKN2B CEBPB CEBPE CECR2 CELF1 CELF2 CELF3 CELF4 CEMIP2 CENPN CEP85L CEP97 CFAP65 CFL2 CHAC1 CHAF1A CHD7 CHD9 CHIC1 CHM CHRAC1 CHSY1 CHURC1 CIP2A CISH CITED2 CKS2 CLASP2 CLDN12 CLDN6 CLEC2B CLEC2D CLIP4 CLOCK CLPTM1 CLTA CLTC CMTM4 CMTM6 CNEP1R1 CNIH1 CNOT4 CNOT6 CNOT6L CNOT9 CNST CNTLN COG3 COG5 COL19A1 COL1A1 COL22A1 COL26A1 COL4A1 COL4A5 COL5A2 COL7A1 COP1 COQ7 COX17 COX20 COX7A2L CPEB1 CPEB2 CPEB3 CPEB4 CPNE8 CRIPTO CRK CRLF3 CROT CRTC2 CRY2 CSE1L CSF2RB CSGALNACT1 CSNK1A1 CSNK1D CSNK1G3 CSRP2 CSTB CTAGE1 CTDSPL2 CTNNB1 CTSA CTSZ CTTN CTTNBP2NL CUL5 CUTC CUX1 CXADR CXCR4 CYB5A CYBRD1 CYP1B1 CYP2R1 CYRIA DBF4 DBI DBT DCAF10 DCBLD1 DCBLD2 DCP1A DCP2 DCPS DCTN4 DCTN6 DCUN1D3 DCUN1D4 DDHD2 DDIT4 DDR1 DDX1 DDX6 DENND10 DENND1B DENND2C DENND6A DEPDC4 DET1 DHRS3 DHRS7B DHX33 DHX40 DIAPH2 DICER1 DIP2A DIPK1A DIPK2A DISP1 DLG5 DLX1 DMTF1 DMXL2 DNAAF9 DNAJB1 DNAJB14 DNAJB4 DNAJB5 DNAJB6 DNAJB9 DNAJC19 DNAJC27 DNMT3B DOC2A DOCK10 DOCK3 DOCK4 DOK3 DOK4 DOLK DPH3 DPM1 DPP8 DPP9 DPY19L1 DPY19L4 DR1 DRAM1 DSG2 DSTYK DTL DUS2 DUSP1 DUSP10 DUSP12 DUSP18 DUSP19 DUSP2 DUSP5 DUSP6 DUSP7 DUSP8 DVL3 DYNC1LI2 DYNLT1 DYRK1A DYRK2 DYRK3 DZANK1 E2F2 E2F3 E2F5 E2F7 E2F8 ECT2 EDEM3 EDRF1 EEA1 EEIG1 EGLN3 EGR1 EGR2 EID1 EID2B EIF2A EIF2AK3 EIF4EBP2 EIF5 EIF5A2 ELF2 ELK3 ELK4 ELL2 ELMO2 ELMOD2 ELOA ELOC ELOVL4 EMILIN3 EML4 EMP1 EMSY ENC1 ENPP4 ENPP5 ENPP6 ENTPD4 ENTPD7 EOMES EPB41L4B EPC1 EPC2 EPG5 EPM2AIP1 EPN1 EPN2 EPSTI1 ERC1 ERC2 ERCC6 ERG28 ERGIC2 ERH ERI2 ERLIN1 ERLIN2 ERMARD ESRP2 ESRRA EVI5 EXOSC6 EYA3 EZH1 FAAH2 FAM117B FAM120A FAM133B FAM135A FAM13A FAM162A FAM177A1 FAM216A FAM219B FAM222B FAM3C FAM43A FAM76B FAM8A1 FAM91A1 FANCM FAS FASTK FASTKD4 FASTKD5 FBN1 FBXL3 FBXL5 FBXO10 FBXO11 FBXO21 FBXO28 FBXO3 FBXO30 FBXO31 FBXO33 FBXO34 FBXO5 FBXW7 FCHO2 FCHSD2 FEM1B FEM1C FERRY3 FEZ2 FGD4 FGF12 FGF2 FGF20 FGF7 FGF9 FGFBP3 FGL2 FHIP2A FICD FIGNL1 FITM2 FJX1 FKBP11 FKBP15 FKBP2 FLVCR1 FMO4 FMR1 FNBP1L FNDC3A FNDC3B FOS FOSL1 FOXJ3 FOXN2 FOXO1 FOXP1 FOXP2 FRAT2 FRMD6 FRS2 FRYL FSTL1 FUBP1 FYCO1 FYRD1 FZD3 FZD4 FZD5 FZD6 GABARAPL1 GABBR1 GALNT3 GALT GAPVD1 GAREM1 GARRE1 GAS2L3 GATM GBA2 GBP3 GBP4 GCA GCLC GCNT2 GCSH GFI1 GFPT2 GGCX GIGYF1 GINS1 GIT2 GJC1 GLCCI1 GLCE GLIS3 GLMP GLS GLYR1 GMCL1 GMFB GNAQ GNPDA2 GOLGA1 GOLGA4 GOLM2 GPATCH2 GPR137B GPR137C GPRASP3 GPRC5C GPSM2 GPX3 GPX7 GRAMD1B GRPEL1 GRPEL2 GSK3A GTF2A1 GTF2B GTF3C4 GTPBP2 GUCY1A1 GULP1 GXYLT1 H2AC15 H2AJ H2AZ2 H3-3A H3-3B H3-4 H3C12 H3C8 HACD4 HADHB HAS3 HAUS3 HAUS8 HBP1 HBS1L HCCS HCFC2 HCN3 HDAC4 HEATR3 HEATR5B HECTD2 HERC3 HERPUD1 HES1 HEY1 HIC1 HIC2 HIF1A HIPK1 HIVEP2 HIVEP3 HLA-DQA1 HLA-DQA2 HMGB2 HMGCR HMGCS1 HMOX1 HNRNPK HNRNPLL HOMEZ HOXA1 HOXA10 HOXA3 HOXA5 HOXB4 HOXB8 HPS5 HRH1 HRK HS3ST1 HSBP1 HSDL1 HSF2 HSPA13 HSPA1A HSPE1 HTATIP2 HYCC2 IDH1 IER3 IER5 IFIT2 IFIT5 IFNAR2 IFNGR1 IFNGR2 IFNLR1 IFT38 IFT70A IFT80 IFT88 IGDCC4 IGF1 IGF1R IGF2 IGF2BP1 IGF2BP3 IGSF3 IKBIP IKBKE IKZF2 IKZF4 IL11 IL13 IL1R2 IL1RAP IL23A IL31 IL6R IL6ST IL7 IMPDH1 INHBA INPP5F INSIG1 INTS6L IP6K1 IPMK IPO7 IPPK IRAK1BP1 IREB2 IRF1 IRF2 IRF4 IRF9 IRS2 ISCU ITGAV ITGB1 ITPKB ITPRID2 ITSN2 IVNS1ABP JADE1 JAM3 JARID2 JAZF1 JCAD JDP2 JPT1 JRKL JUN JUNB JUND KANSL1 KAT2B KATNAL1 KBTBD2 KBTBD6 KBTBD7 KBTBD8 KCNJ2 KCNN2 KCNRG KCTD2 KCTD3 KCTD9 KDM5B KDM6A KDM6B KGD4 KIAA0513 KIAA1191 KIAA1586 KIF25 KIF3B KIF5A KIFBP KLF10 KLF11 KLF2 KLF3 KLF5 KLF6 KLHL11 KLHL15 KLHL20 KLHL42 KLHL5 KLHL8 KMO KMT5A KMT5B KMT5C KPNA2 KPNA5 KRABD5 KRAS KRIT1 KRT85 KRTAP19-1 KTI12 LAMC1 LAMP3 LAMTOR5 LAPTM4A LARS1 LATS1 LATS2 LBR LCOR LCORL LDLR LDLRAP1 LEFTY1 LEMD3 LEPROT LEPROTL1 LFNG LGALSL LGR4 LHFPL2 LHFPL6 LHX1 LHX9 LIAS LIG4 LIMA1 LIMK1 LIN52 LIN54 LIN7B LIN9 LIPT1 LLGL2 LMBR1 LMBR1L LMNB1 LNPEP LNPK LONRF1 LPCAT4 LRIG2 LRIG3 LRP8 LRRC1 LRRC32 LRRC4 LRRC49 LRRC8B LSM11 LSM14A LSM8 LTN1 LTO1 LURAP1L LYPD6 LYSMD4 LZIC MACF1 MACIR MAGI1 MAGI2 MAGOH MAML1 MAN1A2 MAN1C1 MAN2C1 MANBAL MAP2K4 MAP2K6 MAP3K1 MAP3K10 MAP3K14 MAP3K2 MAP3K3 MAP3K5 MAP3K7 MAP4K3 MAP9 MAPK1 MAPK6 MAPK8 MAPRE2 MAPRE3 MASTL MAT2A MATCAP2 MBD2 MBD6 MBL2 MBNL1 MBNL2 MBOAT1 MCF2L MCL1 MCM8 MCOLN2 MDM2 MDM4 MEAK7 MED12L MED13L MED14 MED17 MED19 MED21 MED28 MED31 MED4 MEIOB METTL21A MEX3B MEX3C MFAP3 MFN1 MFSD2A MGST3 MIA3 MICA MICB MICU3 MIDN MIER2 MIGA1 MINDY2 MINDY3 MINK1 MKNK2 MKRN1 MLXIP MLYCD MMACHC MMD MMS22L MNT MOB1A MOB4 MOCS2 MORC3 MORF4L1 MORF4L2 MPDZ MRFAP1 MRPL17 MRPL19 MRPL20 MRPS18C MRPS6 MRTFB MSANTD4 MSL3 MSMO1 MT-CYB MT-ND3 MT-ND6 MTCH2 MTF1 MTF2 MTFR1 MTHFD2 MTIF3 MTMR9 MTURN MVB12B MXD1 MYB MYBL1 MYC MYLIP MYLK MYO1D N4BP2L1 N4BP2L2 NAA16 NAB1 NABP1 NACC1 NAGK NAPEPLD NARS1 NBEAL2 NBPF1 NCEH1 NCKAP1 NCOA3 NCSTN NDC1 NDUFAF6 NDUFC1 NDUFV3 NECAP1 NEK10 NEK7 NETO2 NEUROG2 NFAT5 NFATC2IP NFE2L2 NFIA NFIB NFIC NFKBIA NFKBIE NFYC NHLRC2 NIBAN1 NID2 NKD1 NKIRAS1 NKRF NKX3-1 NKX3-2 NLRP3 NLRX1 NOCT NOL4L NOX1 NPAS2 NPAT NPEPPS NPHP3 NPM1 NPNT NPTN NR2C1 NR2C2AP NR3C1 NR4A1 NR4A2 NR4A3 NR6A1 NRBP1 NREP NRROS NRXN3 NSD3 NSF NSMCE3 NUDT15 NUDT19 NUDT3 NUFIP2 NUP188 NUP205 NUP35 NUP58 NUP62CL OAZ3 OCRL OGA OGG1 ONECUT1 OR5V1 OSM OSR2 OSTM1 OTUD1 OTUD3 OTUD4 OTUD6B OTUD7B OTX1 OXR1 P3H2 P3H3 PABIR1 PACRGL PAFAH1B2 PAFAH2 PAIP2B PAK2 PALLD PALS1 PAM PANK1 PANK3 PAPOLA PAQR3 PARD6B PATZ1 PAWR PAX9 PBLD PBX3 PBXIP1 PCDH8 PCDH9 PCGF3 PCLAF PCMTD1 PCMTD2 PCSK5 PCTP PCYOX1L PDCD1LG2 PDCL PDE4A PDE4B PDE4DIP PDE5A PDE7A PDIA5 PDIK1L PDP2 PDRG1 PDS5B PER2 PERP PEX11B PEX13 PEX5L PFDN2 PFKP PGM2L1 PGM3 PHAF1 PHC2 PHETA1 PHF13 PHLDA1 PHLDB2 PHLPP2 PHTF2 PICALM PIGC PIGK PIGZ PIK3IP1 PIK3R3 PIM2 PIP4P1 PIP4P2 PKD2 PKIA PKN2 PKNOX1 PLAG1 PLAGL1 PLCB1 PLD2 PLEKHA1 PLEKHA3 PLEKHB2 PLEKHM1 PLEKHO2 PLK3 PLPP1 PLXNA1 PLXNC1 PMAIP1 PMP22 PNISR PNPLA4 PNPT1 PNRC1 POGLUT2 POGZ POLI POLK POLR1B POLR2F POLR2K POLR3G PON2 POU1F1 POU2F1 PPARA PPARD PPAT PPCS PPIF PPIL2 PPM1A PPP1R10 PPP1R15B PPP1R2 PPP1R3D PPP1R8 PPP2CB PPP3CB PPP3R1 PPP3R2 PPP6C PRC1 PRDM1 PRDM13 PRDM15 PRDM2 PREX1 PRKAB2 PRKAG2 PRKCE PRMT6 PRNP PROSER1 PRRG4 PSD3 PSIP1 PSKH1 PSMB1 PSMB4 PSRC1 PTAR1 PTGER4 PTMA PTP4A1 PTPDC1 PTPN11 PTPN21 PTPN3 PTPN4 PURB PURG PXK PXYLP1 PYCR2 RAB11FIP1 RAB11FIP2 RAB11FIP4 RAB12 RAB14 RAB18 RAB1A RAB22A RAB30 RAB39B RAB4A RAB5B RAB5C RABGAP1 RAG1 RALGDS RALGPS1 RAMAC RAPGEF2 RAPGEF3 RAPH1 RARG RARS1 RARS2 RASA2 RASD1 RASSF3 RASSF4 RASSF5 RASSF8 RB1 RBAK RBBP6 RBFOX2 RBM11 RBM12B RBMS1 RBMS3 RBSN RC3H1 RC3H2 RCAN3 RCN1 RCN2 RCOR1 RECK REEP3 REEP5 RELCH RELL1 REST REV1 REV3L RFK RFX1 RFX3 RFX7 RGL1 RGL2 RGMB RGP1 RGS1 RGS16 RGS2 RGS3 RHEB RHEBL1 RHOBTB3 RHOQ RIC1 RICTOR RIOX1 RIPOR2 RLF RMDN3 RNASEL RNF103 RNF11 RNF111 RNF122 RNF138 RNF139 RNF141 RNF146 RNF19A RNF19B RNF2 RNF216 RNF31 RNF34 RNF38 RNF4 RNF43 RNF44 RNF7 RNH1 ROCK2 RORA RP2 RPA4 RPIA RPL22 RPL24 RPL26L1 RPL35A RPL36A RPL36AL RPL3L RPS24 RPS6KA4 RPS6KA5 RPS6KC1 RRAGA RRAGD RREB1 RSRP1 RTCA RTKN2 RTL8A RTL8C RTRAF RUFY2 RUFY3 RUNDC1 RUNX1 RUNX2 RUSC2 RYBP S100A1 S100A11 S100PBP SACK1D SACS SAMD4A SAR1A SATB1 SCAMP1 SCAND3 SCHIP1 SCLY SCML2 SCRN3 SDAD1 SDCBP SDCCAG8 SEC22A SEC23A SEC24A SECISBP2 SELENOK SEMA4C SEMA6A SEPHS1 SERBP1 SERF1B SERINC5 SERPINB9 SERPINH1 SERTAD2 SERTAD3 SESN1 SESN3 SESTD1 SETD7 SETDB1 SFRP1 SFT2D2 SFTPA1 SFXN5 SGK1 SGK3 SGPL1 SH2B1 SH2B3 SH3BP5L SH3D19 SH3GL1 SH3PXD2A SH3RF1 SHC4 SHCBP1 SHTN1 SIAH1 SIKE1 SINHCAF SIPA1L1 SIRT3 SIRT4 SIX4 SKI SKP2 SLA SLAIN2 SLC10A7 SLC11A2 SLC12A5 SLC16A6 SLC17A5 SLC18B1 SLC19A2 SLC20A2 SLC22A23 SLC25A13 SLC25A21 SLC25A28 SLC25A44 SLC26A4 SLC27A1 SLC2A13 SLC2A14 SLC2A3 SLC30A1 SLC30A3 SLC30A7 SLC35A1 SLC35D1 SLC35F3 SLC35F5 SLC35G1 SLC37A3 SLC38A2 SLC38A6 SLC3A1 SLC40A1 SLC46A3 SLC49A4 SLC4A7 SLC5A3 SLC60A1 SLC61A1 SLC6A4 SLC6A6 SLC7A6 SLC9A6 SLFN11 SLIRP SLITRK6 SMAD1 SMAD3 SMAD5 SMAD6 SMAD7 SMARCA2 SMARCAD1 SMCHD1 SMG1 SMIM29 SMN1 SMPDL3A SMUG1 SMURF1 SMURF2 SNAI1 SNAI3 SNIP1 SNRPF SNRPG SNX10 SNX16 SNX4 SNX8 SNX9 SOAT1 SOBP SOCS1 SOCS3 SOCS5 SOCS6 SOD1 SOS1 SOST SOX4 SOX5 SOX7 SOX9 SP3 SP4 SP8 SPATA2 SPATA7 SPRED1 SPRED2 SPRR2G SPRYD4 SPTBN4 SPTSSA SPTY2D1 SQLE SRCIN1 SRP14 SRP19 SRRM1 SRSF5 SRSF6 SSX2IP ST3GAL5 ST6GALNAC2 ST6GALNAC6 STAM2 STARD4 STARD6 STAT3 STK35 STK38 STRIP1 STRIP2 STRN3 STX12 STX2 STX3 STX6 STX7 STXBP3 STYX SUCLA2 SUCO SUFU SUMO2 SUN1 SUPT7L SUSD1 SUSD6 SUZ12 SWAP70 SWSAP1 SYNJ1 SYT15 SYT17 TAB2 TAF1 TAF5L TAGAP TANC1 TAOK1 TARDBP TBC1D10C TBC1D13 TBC1D14 TBC1D20 TBC1D23 TBCA TBCC TBCEL TBK1 TBL1XR1 TBP TBPL1 TBX3 TCF4 TCF7L2 TCP11L2 TDG TEAD1 TECPR2 TEF TENT4A TENT5A TENT5C TFAP2A TFEC TFPI2 TGFB2 TGFBI TGFBR1 TGFBR2 TGFBR3 TGIF1 TGIF2 THAP6 THOC3 TIMM21 TIMM8B TIPARP TLCD1 TLCD5 TLE4 TLNRD1 TLR1 TMCC1 TMEM101 TMEM117 TMEM127 TMEM135 TMEM138 TMEM156 TMEM169 TMEM17 TMEM177 TMEM181 TMEM184B TMEM217 TMEM242 TMEM245 TMEM25 TMEM267 TMEM33 TMEM41B TMEM64 TMEM74 TMEM87A TMEM88 TMEM9B TMOD2 TMTC1 TMTC2 TMTC3 TMX3 TNF TNFAIP1 TNFAIP3 TNFRSF10B TNFRSF12A TNFRSF1A TNFRSF21 TNFSF10 TNIP2 TNRC6A TNRC6B TNRC6C TOB1 TOB2 TOGARAM1 TP53INP1 TP53TG3 TPCN1 TPM1 TPRG1L TRAK2 TRAPPC14 TRERF1 TRIB1 TRIM2 TRIM22 TRIM23 TRIM36 TRIM4 TRIO TRIP11 TRMO TRPC1 TRUB1 TSC22D2 TSPAN12 TSPAN14 TTC32 TTC33 TTC9 TTLL11 TTLL4 TTPAL TUBA1C TUBD1 TUBGCP3 TULP4 TUSC2 TUT4 TVP23B TWF1 TWSG1 TXNDC17 TXNIP TYW3 UBAP2L UBE2A UBE2C UBE2E2 UBE2N UBE2V2 UBE2W UBE2Z UBE3C UBE4A UBQLN1 UBR1 UBXN8 UCP3 UGCG UGT2A1 UGT8 UHMK1 ULK1 ULK3 UNKL UPK1A UPK3B UQCRB USP12 USP15 USP27X USP28 USP3 USP31 USP33 USP37 USP42 USP48 USP6NL USPL1 UTRN UTY VAMP3 VASH2 VCPKMT VEGFA VEZF1 VHL VIPAS39 VKORC1 VNN2 VPS37C VTA1 WAC WASL WBP1L WDFY4 WDR37 WDR45B WDR5B WDR82 WDR89 WEE1 WHAMM WIPI2 WIZ WWTR1 XIAP XKR8 XXYLT1 XYLT2 YAE1 YES1 YIPF5 YOD1 YPEL1 YPEL2 YRDC YTHDF1 YTHDF3 YWHAZ ZBTB10 ZBTB16 ZBTB18 ZBTB3 ZBTB34 ZBTB37 ZBTB38 ZBTB39 ZBTB4 ZBTB41 ZBTB43 ZBTB46 ZBTB5 ZBTB6 ZBTB7A ZBTB7B ZBTB9 ZC2HC1A ZC3H10 ZC3H12C ZC3HAV1L ZCCHC10 ZCCHC14 ZCCHC2 ZCCHC3 ZCCHC4 ZCCHC8 ZDHHC17 ZDHHC9 ZEB2 ZER1 ZFHX2 ZFHX3 ZFP36 ZFP36L1 ZFP91 ZFX ZFYVE16 ZFYVE21 ZFYVE26 ZFYVE9 ZHX1 ZKSCAN4 ZMYND11 ZMYND19 ZMYND8 ZNF100 ZNF107 ZNF117 ZNF12 ZNF124 ZNF138 ZNF141 ZNF148 ZNF175 ZNF177 ZNF18 ZNF195 ZNF2 ZNF202 ZNF208 ZNF217 ZNF236 ZNF253 ZNF254 ZNF264 ZNF273 ZNF275 ZNF28 ZNF280A ZNF280B ZNF280C ZNF287 ZNF292 ZNF320 ZNF346 ZNF367 ZNF41 ZNF418 ZNF429 ZNF43 ZNF430 ZNF431 ZNF438 ZNF449 ZNF483 ZNF484 ZNF486 ZNF493 ZNF507 ZNF512B ZNF513 ZNF516 ZNF518A ZNF526 ZNF532 ZNF543 ZNF555 ZNF567 ZNF576 ZNF585A ZNF587 ZNF596 ZNF597 ZNF600 ZNF621 ZNF624 ZNF626 ZNF644 ZNF649 ZNF66 ZNF664 ZNF675 ZNF678 ZNF680 ZNF681 ZNF691 ZNF706 ZNF708 ZNF710 ZNF711 ZNF714 ZNF721 ZNF738 ZNF770 ZNF776 ZNF791 ZNF830 ZNF84 ZNF85 ZNF91 ZNF92 ZNF99 ZNFX1 ZNRF3 ZPLD1 ZRANB1 ZRANB3 ZSCAN25 ZSWIM3 ZSWIM5 ZSWIM6 ZWILCH ZXDA

Column: gkp715_nar-01019-met-g-2009-File009.xls-consistently_depleted_probes-Unnamed_7
Caption: [Supplementary Data]
Genes (105): ADM AKAP11 ARHGAP42 ARL5B ASAP2 ATF2 BMAL2 CAMTA1 CCDC85A CD302 CEP350 CEP97 CHRM2 CIP2A CLDN12 CPEB4 CSE1L CSNK1G3 CUL5 DCUN1D4 DENND4C DMXL1 DPY19L4 EIF5A2 ELL2 FAM135A FAM76B FMO4 FZD3 GALNT7 GMFB GPR155 HORMAD2 HOXA6 IKZF5 JMJD1C KATNAL1 KLHL1 KLHL42 KLHL8 KMO KRIT1 LCOR LHFPL3 LRRC8B MAP4K3 MAPK8 MBNL2 MED18 MOB4 MTMR9 MYBL1 NFAT5 NPAT NPHS1 NUP58 OSBPL8 OTUD4 PDZK1IP1 PHTF2 PITPNC1 PPP1R1C PPP3R1 PPP6C RAB3IP RB1 RGPD5 RICTOR RLN1 ROCK2 RORC SCRN3 SEC23A SLC4A4 SLC60A1 SMCHD1 SRSF8 STK38L TACR1 TAF9B TET2 TGFBR2 THAP2 THAP6 TLR1 TM9SF3 TMCC1 TNKS2 TRIM2 TRMT1L USP53 XRN1 YOD1 ZC3H12C ZFX ZMYM1 ZNF10 ZNF22 ZNF280A ZNF280B ZNF430 ZNF484 ZNF546 ZNF613 ZNF700
